Paper: PMC10265985 (part 10 of 28)
Gene lists read by software from the paper's tables and supplementary files (Rummagene). Names were converted to human gene symbols, whatever the organism studied; row order is not kept.

Column: pnas.2300052120.sd01.xlsx-OLII-GeneId; pnas.2300052120.sd07.xlsx-OL_II-GeneId
Caption: Dataset S01 (XLSX)  Click here for additional data file
Genes (1762): ZNF483, STIM2, AOPEP, RANBP10, ARHGEF17, SLC7A5, CLASP2, GULP1, DEDD2, PHACTR4, PARN, LRPPRC, MAP4K3, SEMA3C, CASD1, RPS7, DECR1, PFKFB4, FAM47E, PDK4, ARGLU1, AHCTF1, SORBS3, KMT2C, MARCHF6, ZNF462, CD46, PDE8B, MORC4, RAB3IP, NTN1, ALDH18A1, PPM1H, RTN1, UPB1, GAB2, PDGFD, IL18, HEYL, CACNA1D, SERPINB6, SEC22A, HLCS, IFITM3, CCT5, SOD2, NUMA1, GPBP1, CDC42SE2, NCOA7, KCNT2, RCAN2, JUP, CLIC1, SLBP, ITPRID2, ARHGAP10, STIP1, EPAS1, MCM9, NUP133, ROR1, CDH20, TBC1D1, GAPDH, PAPOLA, CPEB1, KALRN, HUNK, DBNDD2, FAM149A, RANBP2, PLCD1, ZEB1, ZSWIM6, RHOJ, DMD, NINL, PRDM6, PDIA4, PDE7B, BMPR1A, GALNT11, PKP2, TIMP3, WHRN, CACYBP, FADS2, TRAK1, BID, MIMS1, EFNB2, PPIP5K2, ITGA9, USP47, SLC12A7, AEBP1, NR2F2, FGD5, PPP1R1B, SESTD1, EIF5, ME1, HERC1, CCDC141, SEC31B, KCNE4, CRY1, NUDT3, UBXN2A, ENGASE, B3GLCT, EFHC1, XPA, IRAK2, HSD17B7, AHSA1, DENND3, CTDSPL2, ITGA11, DRG1, UTP23, CSNK1A1, HIP1, CYBA, C2CD2, H3-3B, COX5B, MAMLD1, VDAC3, ARHGAP1, SOX6, SSBP3, LMBR1, GGNBP2, UBE2D3, NR4A3, PLOD1, FBN1, NEO1, KDM3B, UTY, DYNC1LI1, MYL9, NSD1, SLC7A11, SMG7, ESAM, GJA4, ATXN3, HIBCH, TNS1, TMPRSS9, KCNK3, SLC25A6, LONRF3, PLSCR4, ABI3BP, BKGD, CEP112, NEK7, LSAMP, RELL1, CHD2, KATNAL2, ACSS3, METTL21A, TENM3, SCAF11, MAPK10, INPP4B, EIF2S3, PKD2, FRY, SSH2, FAM228B, F13A1, CPED1, NSD3, COL4A5, SERPINE1, IL6R, COL1A2, CRYZ, ECPAS, POLD1, AKAP7, SNCAIP, SAMD4A, TIPARP, IHO1, LUZP2, COBLL1, ILK, PALD1, UBE2E2, PPP1R2, KANSL3, ZNF75D, PYROXD1, ZIC1, ABHD2, NFKB2, DCAF5, CLIC6, ZHX3, MFSD6, BAZ2B, FBXL3, GPR176, CUL1, TEAD1, MAFG, ANXA5, SPECC1, PSPH, SGCB, PTPRD, SNAP23, RAB3GAP1, RASAL2, OSBPL9, OPA1, ADNP2, DNAJA4, SLC2A12, SPACA6, TBC1D4, MITF, TPP1, ITM2C, EIF1, PRKRIP1, JAK3, LARP4, ITGA5, DCDC2, ALG14, SIN3A, IER5, GPM6A, HNRNPA2B1, UBE2W, RNF13, GRB10, SYPL1, ACTA2, BCAS3, SLC9A1, DNTTIP2, DYNC2H1, DTX3, SNRK, ATP1A2, MYO15B, NBEAL1, LAMB1, ATF7IP2, HSDL2, FYN, DDX27, SIK3, SHISA6, JAKMIP2, TMBIM6, HADH, SEM1, GMDS, FEZ2, DDR2, STAM, HMGB1, IWS1, KAT6B, TEX15, COL6A1, QKI, RIOK1, UPF3A, RGS5, MKNK2, PPP2R1B, YWHAG, TPM4, SLC37A1, COL11A1, ENOX1, CLK1, PTGES3, RNF111, RSRP1, PRICKLE2, CADM1, TMX2, ARL17B, PPM1K, ATP1B3, TNFRSF1A, GPER1, RUNX2, PHF20, ABO, SNX4, GNAS, APOLD1, SLC7A2, PHYKPL, HELB, KCNJ8, TCP1, LAMC1, RASA1, FAM168A, SPIN1, MCOLN3, EDNRA, KANSL1L, AGRN, CHRNA5, HGSNAT, DYNC2I1, ATL3, KLF6, HSPD1, KANK3, SLC9D1, TANC1, SEL1L3, GNAI3, DENND2B, CNTN4, NRG2, HLA-B, PDXK, CREM, PALLD, TSC22D3, PRKD1, FBLN5, TMOD2, MICAL3, RFTN1, FGF12, LZTS1, ANKRD36B, PLS3, FAM13A, FSTL1, OAF, GPR135, TBCK, CCSER2, MNDA, RAPGEF5, BCAS2, EIF2B5, DIP2B, TBPL1, NSUN6, PPP6R3, GGT5, PCCA, BABAM2, HCN2, NOSTRIN, FTH1, CNTN6, NCAM1, PIAS1, PTPRM, ANO5, RRAS, PRNP, BNC2, NUDT4, MLH1, STOM, KIAA1958, EML5, BICC1, SP3, RSKR, DSCAML1, PPARGC1B, CMYA5, TBX15, DNAJB1, IMMP2L, MMP16, CTTNBP2, DNAJB6, DNAJB4, TRPC4AP, KIDINS220, C7, SDC2, PTPA, GRHL1, MSI2, ADGRB3, UBE2H, BLTP3A, TRAM2, TRERF1, RUVBL2, JAM2, MUSTN1, HMOX1, CDC14A, CYSLTR2, ADGRF5, CREBZF, ACTR3C, CEMIP2, HNRNPDL, ATP1B2, HIKESHI, CFDP1, HADHA, CALD1, SLC13A4, TOGARAM1, TSPYL4, CAMKMT, GREB1, AZIN1, GPRC5C, MAP1LC3A, FSD1L, GLUL, UBQLN1, PHACTR2, TPT1, GPHRA, COMMD10, SLC38A11, RHOA, ADCY7, ADAM32, TTN, TFPI, NPY1R, COLEC12, CAMK2D, FNIP1, COTL1, FRMD4A, LEF1, DOCK4, SCARA3, ALDOA, COL4A4, EHD2, SLC25A36, ZBTB38, GABPB1, RAP1GDS1, NCK2, MIDN, ZDHHC2, TET3, EIF3E, CRELD1, ZYG11B, PIK3CD, ARHGAP44, CYP39A1, PPM1L, SUGT1, STK40, SMYD3, NPTN, DOCK1, CELF2, DDHD2, YARS1, ITCH, ACVR1, RRAS2, STX8, IRF1, PVR, EPHA7, MOB4, MYRIP, NFKB1, NDUFB8, CCDC62, GK5, ATG2B, CAV1, AP4B1, UBA2, FLNA, SLC7A1, KLHL25, PPP1R12A, ADH5, SCRN1, HMG20A, DLEU7, TM7SF3, COL4A2, PTPRA, RSL24D1, USP11, GRIA4, NRP2, PIGL, DNHD1, SFMBT2, SMAD6, PACS1, JUN, PDZRN3, CLEC2D, NUDT9, RASGRP2, RGS12, RELB, ST6GAL1, SRI, DLG2, NECTIN3, PODN, EHBP1, F3, BTG2, ATG13, TPD52, MOSPD2, NAALADL2, DAPK1, EMCN, PLEKHM3, SNRNP70, MIB1, MRPS25, TOB2, RUNX1, ECM2, COL21A1, CC2D2A, GYG2, SENP6, NHSL2, C1QTNF1, PTPRG, FHL5, AIMP1, PWWP3A, CD47, ZNF704, RSU1, RANBP3, SLC25A4, GUCY1B1, FRMD3, SNX3, SERTAD2, OLFML2A, SNX1, CBX7, CD81, ANO3, DYNC2LI1, SLC22A3, ZFC3H1, PDE4C, TRIM13, DNAJB2, POU2F1, PSAT1, MOV10L1, RNF38, TRIM33, EBF1, TMEM220, ENDOD1, FAM111A, RO60, SASH1, NAV1, ADCY5, ARID5B, PPARGC1A, ARHGDIB, MID1, RCSD1, ELOVL5, RPL10, MRTFB, CPA4, LIN7A, ARHGAP29, ABLIM3, HAUS4, TRAF2, EVA1A, RABAC1, LGR4, NTRK3, TTC12, ITGA7, KIAA1549, MRPL42, ZNF644, PEAR1, CAMSAP1, ROBO1, DUSP1, CTNND1, ACVR2B, TANC2, ARHGEF6, KCTD7, FXYD6, ADGRD1, MPP7, PSMA7, HSPA9, GABPA, ZNF331, MAN2A1, MTR, PKP4, NFKBIZ, SMARCA2, EVA1C, MAFF, NTN4, SEPTIN2, TUT4, OXTR, LAMA2, PCGF5, ATF7IP, NFASC, BMI1, POU2F2, YWHAB, KANK4, BMP4, UBB, USP12, PRKCA, UNC5C, CEP152, EFCAB7, ANO10, TUBGCP5, CA13, RAMP1, GPCPD1, GIPC2, SLC44A1, FGFR2, EPB41L5, CTCF, DOCK10, PLCL1, PDE3A, KIAA0232, PATJ, PTPRJ, BBS9, JMJD1C, RANGAP1, TSPAN7, TM9SF2, ATP5F1B, CLU, CHLSN, LRIG1, TESC, CYFIP1, RASGRF2, SUSD1, CSMD2, RNF152, KIFAP3, SPART, NR4A1, DGKG, PARP14, SCAF4, COL1A1, ST6GALNAC3, TOMM7, ZNF385D, NDUFS4, OLFML2B, SGIP1, DAB1, ATOH8, AK3, HNRNPU, LONRF1, TRIQK, CD99, IFI44, PRKAG2, MPPED2, TTC17, TUBA1B, KIAA1328, PLAC9, RPL41, MGLL, TENT5A, KDM5A, NKRF, PCMTD1, UBAP1, CCPG1, TCF4, PDE4B, UTRN, HLA-C, TRPC3, APPL2, OSBPL1A, RPS27, CD38, HSP90AB1, COL6A2, GKAP1, ATXN10, MRPS35, CSPP1, ARFIP1, CSNK1E, COLQ, SRSF11, MTHFR, N4BP2L2, FOSL2, GRB2, ST7, CRLF3, TBX2, CREB5, MYLK, RGS7BP, SERPINH1, ATL2, SQSTM1, CNTN3, CPAMD8, ITSN2, BCL2L1, CHN1, TSPAN9, ANKRD17, SMARCD3, IGF1R, USP9Y, NAA16, FNBP4, ZBTB16, TSHZ1, PROSER2, CA2, IQSEC1, PHC2, ERG, TYW3, CFAP161, ANAPC5, PPP2CB, MBNL2, RETREG1, SRSF2, MCF2L, HK1, GATAD2B, GPC5, CRK, TRAF3, CCND3, SOS1, MTSS1, HLA-A, CEP68, SPTBN1, CTBP2, USP46, TBL1Y, KCNK2, CASTOR2, PDE8A, TFG, DNMBP, SEPTIN7, OXR1, GNB4, DACH1, ADAP2, APTX, LIMCH1, RAI14, TANK, BCAR3, GALNT17, RUSC2, CPM, POR, MAPK4, TXNIP, MTCL2, TSEN15, CDC37, TRPM3, PLXDC1, MYH9, TICAM2, TRPC6, IGF2BP2, ERBIN, HEATR5B, DENND4C, APP, FMNL3, FAXDC2, VCL, SLC35F1, KIAA1217, GTF2E2, REV3L, CENPP, ZNF638, AHCYL1, SLC25A13, ERRFI1, PIEZO1, GTF3C3, CD58, DGKE, LDB2, FHIP1A, PTK2B, STRN3, GUCY1A1, STX2, COL5A3, DHDH, ZFAND3, LHFPL6, NOVA1, SLC40A1, FLRT2, PTN, PRRG1, TSPYL2, MRPS6, STAT4, COL6A3, MYL6, C14orf132, KDM5B, HMGXB4, FAM13C, ZNF385B, TARS1, SMTN, NFE2L2, SUCLG2, CD9, CRIM1, TGFBR3, MAPK8, ASAP2, PTEN, RECK, ARHGAP21, PRKG2, GLCCI1, WWC2, PDZRN4, PJA2, ITGB1BP1, TES, EDIL3, KDM4C, TRIM23, PDE2A, SIRPA, ABCC9, TRIM69, PKDCC, FGF1, USP51, FAR2, NFU1, CLYBL, AKAP1, C11orf52, DSP, KCNB1, OPCML, COX5A, GRAMD2B, RPS27A, HNRNPF, MDGA2, AGO4, TMEM168, PRLR, SCMH1, NUFIP2, RALGPS2, SPARCL1, PIP5K1B, NAA50, APBB2, CACNA1C, CCNL1, FBXO31, MOB3B, WDR41, MRPL13, ARL17A, PHKB, CPPED1, HSPA2, SNTB1, LARP7, SLF2, ARL6, ACO1, HSPA1L, TAF15, SORBS1, ANKRD37, ZDHHC18, ENSA, TUT7, GJC1, NFIB, ZNF706, ITIH5, SRSF10, FAR1, KLF7, KTN1, ANK3, ZFAND2A, POU6F2, ATP2C1, HSPA6, SVIL, FN1, JARID2, SMAD9, PON2, RERG, SLC19A1, ITGA10, PTBP3, MT2A, CNTN1, EYA2, GLIS3, HSD17B12, SRSF7, ARHGAP24, PTGR1, CLIC2, SGK3, NUDC, KLHDC10, ZNF609, REEP5, TRIO, PGK1, RNF216, PDE7A, SPRED1, DENND4A, NIPSNAP2, CA4, SOX13, TEAD4, AUH, SEPTIN11, ANKS1B, EVL, MFGE8, SIRAL2, BAG2, HMGN3, TSC22D1, PIK3R1, KLHL29, TIMM23B, PCID2, SLC6A13, SF1, TNPO1, RHOB, CFH, PLCH1, FBXL14, STARD8, ACER2, ECE1, MYRFL, PCDH18, NRIP1, IARS1, MAPRE2, NKTR, CEACAM19, NOS1AP, ABCA5, JAK1, SMAD1, MRPL18, FBXW8, ADAMTS5, PEX1, DNAJA1, GPHRB, TLR4, ARL8B, GPRASP1, ZNF641, HSPA1A, DPH6, MGAT5, COX7A1, EIF4E3, PACSIN2, TNFSF13B, PMVK, SEMA3A, P4HA1, SLC6A12, MCAM, S1PR3, ITGB1, NOTCH3, FLOT2, PPID, FMNL2, RGS4, CHADL, ATP2A2, CRMP1, GPC6, TNFRSF21, PRELP, GRM3, KIAA0040, IGFBP7, FRG1, TAGLN, MTRF1, ZNF708, BCL2, DRAM1, RASSF9, ATRN, SCPEP1, ERBB4, UGP2, ADGRA2, COL4A3, GLI2, SBNO2, LRRC38, LARP1B, SLC38A1, PITPNM2, ZNF76, TMSB4X, SWAP70, SHB, MET, MAMDC2, TMPO, CD44, SAMD12, BGN, DENND5A, RALBP1, INF2, RAI2, DENND2A, HSPH1, TTC21B, TRAF6, PDCD4, SORT1, NCALD, CMTM8, ITGAV, CCM2L, RREB1, PRPSAP1, P3H2, TENT2, CNTLN, NUCLEOLIN, TUBGCP2, RELCH, TJP1, PLPP1, CACNA1A, DEAF1, ADAM17, C17orf67, TTC7A, CP, RRAGB, PDGFRB, CAB39L, P2RY14, MAML3, CRABP1, WDFY4, HSPA1B, MATCAP2, TPM2, CLCN2, CCNY, ATPSCKMT, CPLANE1, NXN, PPP2R3A, NUBPL, NR1D2, JDP2, ZBTB21, PREPL, ACTB, NFIA, INTS7, RNF217, GBF1, PDZD2, SLIT3, DHX57, IQGAP1, KANK2, IGF2, ARID1A, TMCC1, ITGB3BP, ST13, PDE1C, SLC20A2, BLTP1, SIPA1L2, NEK10, DOCK11, OR7C1, CCDC102B, PDS5A, CSPG4, ADAM9, ARHGEF28, GRM8, PID1, MAP9, CGAS, IFRD1, WDPCP, PLAGL1, PER3, ANO6, RERGL, THOC6, CCN1, LMO3, GBE1, OSTF1, CTIF, C11orf96, PCDH9, ZNF536, FCHSD2, HBP1, RAI1, CPT1A, ATP5MK, NEGR1, ADGRF3, ESCO1, YPEL2, HDAC4, HSPB8, DYNC1I2, MXI1, TERF1, LAMA4, GLO1, FGFR1, DPYD, PTH1R, GFPT2, TNFRSF1B, SMOC2, HERC4, EZH1, ELOA, MEST, MYO16, CHORDC1, TCEAL9, ENTPD1, PCOLCE2, BTG1, RABGAP1L, RASSF4, KCNQ3, JAM3, ANKH, GNG11, SYTL4, SYNE1, ALDH1A2, SMAD7, GAB3, SOX5, RANBP3L, SDK2, BMP5, ZNF701, RAB22A, GPX4, THSD7B, MLLT3, OGA, HSPE1, NUMB, STAMBPL1, MEGF10, CBFB, LRBA, LBH, MDM2, CCT3, IL1RAPL1, TBC1D32, DNAAF9, LRCH1, GNAL, NAE1, ADAMTS15, ZFHX3, STXBP6, DDX5, DST, NFIL3, TIAM1, BCO2, GPD2, ADAM33, PMP22, ACIN1, CDC14B, XPO1, FBXL7, SESN2, ARMCX4, ISM1, ABI1, TSPAN18, STAC, MYO1B, THBS2, COX6C, ZFYVE9, GABBR2, SESN3, EYA4, SERP1, CYTH3, SLC12A2, CCDC59, TMEM132C, ABCA6, TACC3, SMG6, RACK1, B2M, BANP, EFNA5, NME3, DHX34, MSN, BSG, DAAM2, DAP, MARK3, CDKN1A, KLHL23, FARP2, URI1, NEBL, SPPL3, STARD3, CARS1, MERTK, VPS35, HCFC2, AFG2A, ENAH, MAP2, BTBD10, MICU2, CCDC88A, GCLC, ATP6V1C1, ARPC1A, CLDN11, AXL, SRGAP3, PNLDC1, NT5C2, LCLAT1, STAT3, CTNNAL1, LAPTM4A, SLC5A3, LIMA1, SSPN, HIPK1, PTPRK, PPFIBP2, RBM20, ARHGAP42, HSPA8, PLEKHG4B, TPCN1, GSN, SKI, RIC1, ENOSF1, RCN2, SGCE, INTU, CAMK2N1, TENT4B, DSEL, ZBTB40, MYO1E, GRK3, UBE2B, TBC1D8, TRDN, FAM162A, ATP6V1H, PRKG1, TLK2, CD2AP, ACTG1, SUMF1, ZNF280D, TAMM41, GPATCH8, YTHDC2, RBM26, BACE2, DDX3Y, FARP1, CHIC2, MSX1, KLRD1, KREMEN1, TSC22D2, ZFHX4, RALA, WSB1, RAPH1, SAMD5, GALNT9, KIF13B, CPEB3, TWIST1, PRKD2, ZFR, ATP5F1D, ARPC5, SPARC, PPP3CC, HIVEP2, ANKRD44, GFM2, MAGI2, SPATS2L, HES4, FAM162B, CDH6, TRAPPC9, PCBP3, CSF1, CLIP1, AGAP1, SAMTOR, ABCA1, TRIM26, SPSB1, SLC13A3, ITM2B, PTPN13, GTF2A1, BCL6, HSPA4L, GCNA, PPFIA2, INSR, DGKB, MPDZ, GOLGA3, HEY2, COPA, MPRIP, PTK7, SEMA6D, CERT1, SMC3, PLCE1, SIK2, ACSL4, MSH6, CCDC148, EXT1, BAG3, SGPL1, SERINC5, ISYNA1, ZFP90, SCARB2, ATRNL1, GUCY1A2, KLF9, CCT4, MCU, NIN, CCT8, RABGEF1, TNS2, ITPR2, EPC1, RBM14, WIPF3, DOK6, CAT, TACC1, DLC1, KLHL42, IFITM2, CABLES1, PLEKHG2, RIPOR3, FKBP4, ZSWIM5, MSH3, ENOX2, ARHGAP5, SH3BGR, SLC41A2, BRAF, XAF1, LYPLAL1, CACNB4, CLMN, ABCA10, PAN3, AMN1, LHFPL2, DUSP16, FOXP2, ZNF83, SLC9B2, EPB41, CAV2, BRD10, ETS1, LMBRD1, SAP18, NIBAN1, CD63, SLC6A1, AFAP1L1, HSPA4, STPG4, TBL1XR1, SH2B3, MAIP1, PCCB, EYA1, EEFSEC, SPX, TSPAN14, ITGB5, TOR1AIP2, COP1, GALNT18, SNX6, PTPN12, FXR1, SGCD, SETD5, ARMCX5-GPRASP2, MYADM, PPP1R15A, MEGF9, GDAP1, WASHC4, EFEMP1, QRICH2, TBX3, CYP20A1, CNTNAP4, ABHD3, MYO1D, DAB2IP, DNAJC7, CFAP70, GP1BB, SON, RNLS, CCDC3, SELENBP1, LARGE1, VRK2, ARNT2, SH3BGRL, EVC2, PPP1R14A, HIC1, ATF3, MITD1, ATP13A3, GRIP1, CCDC66, MAK, CTDSP1, ARHGAP26, DISC1, CWF19L2, EMP2, SNAPC1, ANPEP, MBOAT7, RNASEH2B, MBNL1, ADAMTS10, HIGD1B, KCNS3, LPL, NOP58, EFCAB13, TTLL7, DENND5B, MEF2C, SRP19, PSME4, ENPP6, SCUBE2, S100PBP, KANK1, GPR137C, SHLD2, LSMEM1, BCAM, SPMAP2L, CYRIA, SMIM3, SPTLC3, CNOT2, MORF4L2, SLC39A11, CCDC144A, PDE1A, RASL12, PAPSS2, IMMP1L, ADARB2, LRFN5, SH3BP5, PEBP1, FAT4, GPN1, TRPC1, KIF1B, CIRBP, WARS1, FUS, HSPB1, CLASP1, A2M, RNMT, YTHDC1, MICAL2, COPG2, MDGA1, SYNE2, DENND6A, ST8SIA1, CBL, HERPUD2, MXRA7, SEMA4A, FERMT3, DDX60, APCDD1, TRPC4, MYO6, PRKN, INVS, NDRG2, MTCH1, SLC25A24, LAMC3, ANKRD28, EPS15, SNAP91, ZC3H7B, SDCCAG8, FMR1, RHEB, PNN, PPP3R1, SNX9, MAN1A1, STIM1, APOD, EDA, MRTFA, GHR, RORA, CRYAB, CHSY3, ORC2, LPP, MED12L, REM1, SEPTIN4, PTGDR2, CEMIP, PHLDB3, PLCL2, OPHN1, RUBCNL, TRAF3IP3, BIRC3, COXFA4L2, LRIF1, DDX39B, SZT2, ZNF106, TMEM204, AFG1L, HSP90AA1, LPAR1, TNS3, SLCO1A2, CRYBG3, CPE, TINAGL1, MRAS, AKAP10, DCN, RPL7A, RIPOR2, PFDN1, UBR2, WBP1L, RALGPS1, HMCN1, CNTNAP3B, PLCG2, ALCAM, HIVEP3, STK39, SERGEF, DGKH, DIXDC1, EPN2, ABCA9, NDST4, C2CD5, USPL1, ABTB1, CCDC81, SLC30A10, CHD3, CHST15, DAB2, SPRY1, TASOR2, PAMR1, ARMH4, KIRREL1, TMEM50A, MRPS28, PLOD2, CUBN, CRTC3, RNF220, PNISR, CLTCL1, ANAPC16, CNN3, KIAA0319L, RHOU, CCDC93, ZNF516, ESD, DCBLD1, TLN2, DLST, LRP6, FKBP5, MAOA, GRIK1, SLC24A3, NKIRAS1, IMMT, ETFA, TSPAN5, NEURL1B, PDLIM1, RNF180, WASF2, SYNPO2, NUCB1, PLEKHG3, CAP2, AFDN, SYTL2, PLEKHA7, UNC5D, RGS6, GNAI1, CMTM7, PLEKHA5, SRRM2, ZC2HC1A, RICTOR, PTGDS, RCOR3, RYR2, CACNA2D3, YPEL3, TM9SF4, COX11, SRGAP1, ULK4, SFMBT1, COL12A1, CCM2, CTDSPL, ADGRL3, VWA8, SAP130, ADCY6, ADK

Column: pnas.2300052120.sd01.xlsx-OPC-GeneId; pnas.2300052120.sd07.xlsx-OPC-GeneId
Caption: Dataset S01 (XLSX)  Click here for additional data file
Genes (1596): STIM1, GDI1, TCAIM, GRAMD2B, ZNF708, FRAS1, NOVA1, LRMDA, UBR2, KIF14, FBN2, HSPD1, PARD3, PACC1, EIF4G3, LRIG2, EGR1, RNF13, TMC4, NLGN3, EPB41L5, SLC8A1, AFF1, MIF, TNPO3, SLC25A53, MYRIP, NPEPPS, LAMA4, CHST15, ZNF248, DLG2, MAP2K6, MOB1B, NCAM2, TRIB1, PRKRIP1, ATP13A3, LINC02798, FUBP1, RYBP, PPP1CC, FKBP5, GLDC, LSAMP, FRRS1L, PURA, BCHE, ASAP1, TUT7, NTN1, NSG2, LIMD1, FAXDC2, SNRPN, TLN2, MAGI2, ASIC2, MTSS1, FGFR1, CCT4, RAB3GAP2, PHACTR4, JAKMIP2, LUZP1, PRMT3, TBC1D19, TICAM2, PDZRN3, FTL, DNAJB6, THBS2, EEF2K, LRPPRC, CSTPP1, INSR, STXBP6, MICU3, INKA2, ACTR3C, ENOSF1, SFMBT2, UBB, MTCH1, AKAP13, TANC1, CTNNB1, ANO6, USP34, NTNG1, BRINP2, IL17RB, GABARAP, AFAP1L2, TANGO6, NAALADL2, WSB1, RO60, MCF2L2, CACNG2, SMC5, ACTRT3, INSYN2A, STXBP5L, TMEM108, PTN, MBD5, BCKDHB, RPL7A, GLRX5, BCL9, DNTTIP2, MAPK8, ZFHX2, COG6, IBTK, MINDY3, PLPPR5, ABHD2, ST3GAL6, B4GALNT3, PEX5L, C10orf90, OGA, STAT5B, PMP2, TPT1, PPP1R18, NGRN, TRA2B, EPB41L3, ARMH3, SPIDR, COX6A1, NRSN1, MT3, RPL10, NLGN4Y, OPCML, FTH1, MRPS28, ANKRD12, PCCA, PPP1R15B, ANGPT2, QKI, RBFOX2, DAAM1, HSBP1, ZNF281, GRM7, ZCCHC24, PDE5A, ST6GAL2, OLFM2, BACH1, ZNF292, ACSL3, FILIP1L, CRYZ, VEZT, EFEMP1, PRICKLE2, SH2D4A, ZC2HC1A, AGTPBP1, MTCH2, PLPPR1, PRTG, PSME4, EYA2, CCT5, CMYA5, CHN1, FBLN2, ARID4B, ATCAY, SYT9, STPG4, ZBTB20, BAIAP2, RPL21, LGR4, THSD7A, CRYAB, RANGAP1, AFG2A, RPL36, SETD5, COMMD10, CIT, FERMT3, SH3KBP1, NLK, SNAP23, PPP3R1, LRIF1, MEST, DACH2, AIG1, P2RY14, ZNF438, KLF12, GIPC2, DECR1, NAV1, MARCKS, SOX13, BZW2, RSBN1L, COL27A1, RPL15, SFRP1, FRMD4A, POU6F2, RELCH, ENOX1, ATOSA, MAP2, SGCZ, SLC1A1, HFM1, PDS5B, SERPINH1, AHCYL2, KCNH7, RALGPS1, MALRD1, XPNPEP3, SLC7A5, MORF4L2, BCAN, NXPH1, MID1, VWA8, AGMO, APBA1, SLC10A7, PIK3R1, DNAJC7, PPP1R14C, EFCAB13, EIF2AK2, TAB2, TENT5A, TPK1, TMPRSS9, OPHN1, SLIT1, STRBP, UNC79, PTPN4, MAP4, SEPTIN11, SOS2, PPP2CB, ITPRID2, TUBB2B, ZEB1, CC2D2A, KLHL5, SGIP1, DPH6, ITGAV, METTL15, R3HDM1, SEMA3E, R3HDM2, SCG2, SEC22A, PPP2R3A, DIPK1C, PTPRT, PCNX4, PAPOLA, ZNF254, LARGE1, HSPA4L, HECW2, HIVEP3, CREM, TMEM131L, DST, TSHZ3, ATRNL1, CNTN4, CDH4, NBEA, PTPN9, NRXN1, DDX5, BMERB1, PDZD2, EIF4E, MYH10, PWWP3A, AHCTF1, METTL25, AZIN1, ARSB, MCL1, FKBP4, RFX7, GRM5, LDLRAD3, ASIC1, PDE3A, TYW3, ATP5MC2, LDLRAD4, ZKSCAN1, SUCLG2, HNRNPK, GATAD1, ERC2, PCNX1, KLRC4-KLRK1, NEO1, CDK2AP1, SAMTOR, CAPS2, RIC3, NFIB, DTWD2, HSPH1, TJP1, TFDP2, CD9, CCSER2, PPIL4, WAC, ZNF462, CLASP1, SLC4A4, SDK2, MOB4, ZFHX3, KCNIP4, CACNB4, RAB3IP, RUSC2, OXCT1, RANBP2, MRPS6, MAP3K4, RNF216, FOXN2, LRP2BP, NEK11, SDC3, MAST2, PLXNA4, RPAP2, IGF1R, TAFA2, ANGEL1, CASK, MALT1, PDE4DIP, MAGI1, PPP2R2A, SAMD4A, CCT2, UBE3D, CGAS, APOE, GPHRB, CBR4, ADAMTS3, KIAA0825, HIP1R, TCF12, HAUS2, RPL39, HES5, SOBP, PPP1R9A, C2orf72, FNIP1, MEF2C, COL8A1, AEBP2, CAMK2D, ARHGEF7, ILRUN, UMAD1, FERMT1, EML6, SMARCA2, HECTD4, USF3, FGF12, RAB39A, SESN3, CCDC144A, CRLF3, ZC3H8, ZNF721, RGMB, TUBA1A, KIZ, RAC1, NBDY, MYO5A, DISP1, FBXL7, GALNT2, ZNF106, PBX1, EXOC5, HSPA9, ETV5, ABL1, UBE2D3, PCLO, SPAG16, CALM1, EPM2A, PROX1, RBAK-RBAKDN, GNAL, ATRN, MARCKSL1, SMAP2, GADD45B, ABHD3, SPARCL1, ANKHD1, STK32B, TMOD2, FMNL2, ARHGAP10, RPS28, PKP4, CHD2, TLL1, MAP1A, NSMAF, CNP, EPN2, HSPE1, PMP22, HSPA6, DLGAP4, ZNF516, CHCHD3, ZNF521, DNAJA1, RPRD2, LRRFIP2, GNPTAB, FEM1C, CNNM2, ANKRD36B, DGKE, OSBPL1A, CALN1, NBAS, TPST1, NRG2, UBR1, MAK, IL6ST, SH3D19, AFF3, PREX1, LRRTM2, PPID, NRIP1, PIGC, SLC4A10, BCAS1, GNAS, LGI2, TRERF1, ASTN1, AP5M1, VAPA, EIF1, TSHZ1, BCAT1, CADM2, NSD2, SHF, CLK1, SP4, ADAM9, KLF7, KLHL7, SSH2, RAD51B, ELOVL5, ZNF536, ADAM22, MATN2, REV3L, TEK, SLF2, UBE2B, CCDC171, RAB3C, SLC25A13, TRAF6, TTLL11, DTNA, MKRN3, P3H2, SH3BGR, GRIP1, PRKN, CSMD1, FKTN, OSBPL3, KCNQ2, GLMN, SORL1, TAFA5, TBC1D5, GPR75-ASB3, TARS1, SIPA1L2, WNT5B, UBE2H, PTPRG, RABGEF1, CSTF3, ARMH4, CEP192, COL20A1, PHYKPL, FAM184A, RPLP1, NFATC3, FADS2, AFF4, KCTD1, UCHL1, MIGA1, NEK1, CRY1, IRF2BP2, ADAM17, MACO1, CNTN6, SPRY2, GRID2, TLE5, CNN3, ATXN7L1, HSPA1B, MIA3, TTC28, BACH2, CCDC85A, PRH1, C3orf70, MYT1, MYO9A, CTNNAL1, PTPRK, PPP2R5C, OPA1, MOB3B, LARP4, DICER1, FAM184B, ANK3, YWHAG, BAG3, DYNLL1, HUNK, TRAF2, RCOR3, CARS1, HMGB1, MSRA, CCDC59, RPS15, CACNG8, NEXMIF, STK39, SERGEF, EMID1, CNOT2, ZFPM2, EPC1, CAMK1D, ACOT7, DCC, ATP2B2, KAT2B, ZFAND4, MMD2, SLC4A1AP, CACNG4, CD63, ST13, WASHC4, YY1, FGF14, MYO9B, BCL2, PLA2G4C, LMBRD1, KCNK2, ATP6V1C1, TSPYL2, EML4, PTPRE, TENT4B, MAP1B, GALNT10, RUVBL2, PMVK, IER5, CHLSN, SCLT1, FOS, MRTFB, GCNA, ITGB3BP, OLIG2, AGAP1, PGM3, DNAAF9, POU2F1, KCNMA1, AHNAK, TNNI3K, CBR1, NCOA3, SMURF2, PAK3, NMNAT2, STARD13, AHSA1, DPF3, MARK3, GRIA3, DBI, RASSF8, PRDX1, SEPTIN8, TULP4, ST8SIA5, ASTN2, LRRC28, STXBP4, DIPK1A, AP3B2, RASA2, TRPS1, FGGY, PHACTR1, GAPDH, RERE, SLAIN1, CLVS1, SCAPER, PPIP5K2, GHR, NRXN3, CERT1, SPON1, ME2, CWF19L2, RIT2, MTREX, RORA, NME7, MED12L, CFL1, EPS8, CREB5, HERC4, ARHGAP5, CPLANE1, GTF2IRD1, TMEM117, MB21D2, SMOC1, TBPL1, ELF2, SCFD2, OTULIN, FGF13, OAZ1, CTNND2, GALNT11, STOX2, KAZN, DOCK1, SYNE3, LRFN2, RAB27B, MATR3, FBXW4, MAP3K13, NFAT5, GGT7, CALD1, G3BP1, ZNF33A, BDH1, SLC1A2, SEMA6D, CHSY3, ALDOC, GLS, SAMD12, DYM, ADAMTS6, SND1, DARS1, PLPP3, COPS2, ZRANB2, PPP1R15A, CCDC81, CTXND1, ROCK2, DPYD, SLC5A3, IGSF9B, NHSL1, FXYD6, NDUFB8, PHF8, SYNDIG1, REPS2, RPL8, CENPV, HSPB1, RPL3, SLC60A2, PHF21A, CUEDC1, ABTB2, ZNF565, MFF, XPA, CC2D1A, SYN3, TALDO1, YTHDC1, ATXN2L, JUN, LHFPL3, GGA2, KLHL28, PPFIBP1, SCMH1, KCNH5, DNAJB2, NALF1, NRXN2, TECR, B3GLCT, MOK, RBMS3, CRIM1, PPP2CA, SVIL, TAF7, TSPAN7, FOXN3, SOX8, JMJD6, RNF213, FBXL4, KCND3, SLBP, FNDC3A, RUNX1T1, ARL15, SUSD4, MAP4K5, RGN, AGO4, SULF2, PCDH9, UPF3A, DNAJB1, KHDRBS1, RAP1GDS1, NECTIN3, CNTNAP2, PRPF40B, DCLK2, MARCHF6, BANP, NEGR1, FOXJ3, ME1, FHOD3, NSD3, KLHL24, TASOR, HNRNPH1, HEPN1, CSNK1A1, KATNAL2, PTPRD, S100A1, PRICKLE1, RPL18, C9orf153, DNM3, TXNIP, CHD1L, NKD1, NR3C2, PTPRN2, CLIP4, ICA1L, MYRFL, ARHGAP21, SIX4, JARID2, FAM168A, SUSD5, NKAIN3, BBS9, PNISR, TBC1D14, AFDN, UNC13C, NELL1, PROM1, SLC9A9, TMEM132B, KIF26B, SLC6A1, PHYHIPL, TRIO, SPART, KLHL25, SGCD, FIP1L1, LRRTM4, HSPA4, SKIC8, CDH20, TACC2, INPP5A, ETNK1, USP24, SHOC1, IRAK1BP1, GAB2, GABRB2, ITGA9, SNTG1, BCAS3, RCAN2, PDE8B, PLOD3, WWOX, TCTN1, SDK1, RTN4, KDM5A, DLC1, PLAT, ATP1A2, DZIP3, COP1, ADARB2, BMPER, TSPYL4, CNTN5, MPPED2, ARHGEF10, TBL1XR1, DYNC2I1, GPM6A, HSD17B12, ATP6V0C, NTM, MRPS14, RALGAPA2, FAM13B, BANF1, ERBIN, MAPRE2, MEF2A, HDHD2, VEGFA, ELMO1, FXR1, DYNC1I1, TMOD3, DKC1, SYT14, ZNF385B, KTN1, TUBA1B, PCDH15, PDE7B, STRAP, TTC6, DENND2B, GMDS, ST7, GRIK2, RPS9, TOGARAM1, ADCY1, EXOC6B, GRID1, TRAF3, TRPM3, MCF2L, HYCC2, TANC2, GRIK3, CNTN1, MRTFA, OLA1, EPC2, ZNF24, EEF2, GNG12, PUM3, KAT2A, DOCK10, PCBP1, DIP2B, SPOCK3, PEA15, SPOCK1, NALCN, SASH1, AUTS2, UHRF2, JUND, HNRNPU, FBXL14, PHLDA1, ZDHHC11B, RPSA, GRIN2B, RBMX, SIK3, IQCB1, CACNA1D, UBE2W, LANCL2, CDYL, KIAA0319L, ACTB, SLC35F1, ATP5F1B, FMR1, HIBCH, GPBP1, TRIM62, STK10, SPECC1L, TSHZ2, MYEF2, NSMCE2, NIPSNAP2, FNBP4, FAR2, NTRK3, TUT4, UBC, RASAL2, HSPA1A, GKAP1, SMS, SMARCC1, FAF1, TNR, CA8, PDE4B, ACTG1, ZNF385D, CD59, PLSCR4, MEGF11, ZEB2, NRG3, ANXA5, CENPP, SNX13, HIKESHI, JAG1, ATP2B4, PPFIA2, PPP1R16B, CLEC16A, GALNT1, LUZP2, DIP2C, FARS2, YARS1, BASP1, PLXDC2, SLC35D4, PDZRN4, RESF1, HSP90AB1, ANKAR, SEMA6A, APTX, LHFPL4, GADD45A, HLCS, TET3, CDH6, PLEKHH2, TRAPPC9, CLSTN2, TASP1, ARHGAP22, ZFAND2A, SUPT3H, PAM, PTOV1, ATP2C1, ATP5F1E, PLPP4, SCUBE2, SNX3, DPP6, RPL37A, FRMD5, KCNK1, RSRC1, SCN9A, SUSD6, NAA50, EIF4A2, PID1, CSGALNACT1, ADAMTS9, PNLDC1, PAPSS2, AFAP1, ARID5B, RADX, CLIP2, RPL13A, NSRP1, SIRT2, CDH13, DRC8, PRLR, PTPRA, STIP1, RPS6KC1, TTC8, ZNF609, PCMTD1, LIN52, MTR, ORMDL1, LIMA1, SPSB4, FBXO7, SMYD3, DGCR2, EWSR1, ADK, EXOC4, LTBP1, KCNMB2, RSRP1, HIPK1, MLF2, MYO10, TUBB4A, KCNAB1, GLCCI1, AKAP7, ANO2, AMZ1, NT5DC3, ZNF875, KCNJ16, BACE2, STK40, NCKAP1, CYP39A1, CCT8, MIER3, CCT3, CDK14, KIAA1328, PTPRJ, SESN1, IL7, CHD6, SMARCA1, PPM1L, SMAD3, CACNA1E, APOD, MAP4K3, ANKRD36C, SPATA13, NOP58, JAM3, GDAP1, PPP6R2, DPYSL2, ATXN10, PAPSS1, FREM2, ARHGAP31, EXT1, SLC2A13, ASB3, EIF1B, ZC3H11A, HIPK2, KRCC1, SFSWAP, COPA, RANBP17, EIF4G2, RPLP0, ADAM32, PCGF5, SERINC5, ZFP14, SLC10A1, SORCS1, GOLGA8B, MYO7A, CA10, CCT6A, TCP1, BICRAL, GPC6, RPL17, PLP1, SRSF7, LYST, UBQLN1, DOP1A, SLC39A6, DIPK2A, SLC24A2, CYRIB, MACF1, TPM1, DCAF7, SORBS2, RALGDS, STX8, KCNT2, OSBP2, OGT, NASP, SUSD1, BMS1, NUDT9, CHST9, TNK2, HLTF, BRINP1, TNFRSF21, EEF1A1, SLC44A5, SELENOW, YTHDC2, PIP4K2A, PLAAT1, CDK6, PNN, GPN1, PGK1, ARB2A, EIF5, SORBS1, TIMM23B, WDR70, SEPTIN2, TAF15, UTRN, KCTD8, DSEL, MAPT, GTF3C3, GAP43, FBXL17, CBFB, FBXO11, STK11, PDXDC1, GALNTL6, RPL41, PLCB1, C17orf67, INO80D, GTF2F2, ATG2B, GPC5, FUS, ZUP1, TMEFF2, CHST11, HMX1, PKDCC, TENM4, SPATA7, SPATS2L, CTNNA2, MINPP1, CACNA2D3, GSG1L, XPO1, ZDHHC20, KIF16B, NKRF, ATF4, CERS6, GSAP, SEPTIN7, PEBP1, NUDC, PAK5, SYBU, BABAM2, DLGAP1, DENND5B, FOXP1, PLEKHA6, SLC38A2, PLCG2, CSRNP3, PLD5, SCN3A, SLC7A1, DIXDC1, SCN1A, PDGFRA, SUCLG1, USP25, OXR1, ACACA, TDRD3, B3GAT2, NCAM1, RALGPS2, LMBR1, SHISA9, CILK1, HS6ST3, CCNY, GPNMB, CHORDC1, PHF2, MKLN1, KDM4C, KLHL23, BMI1, MAP2K4, LRRC49, IMMP2L, IGSF21, NFASC, NAA16, CCPG1, ANTXR1, ST18, NUCB1, GPATCH8, ADAMTS17, NBPF26, MTSS2, WDR82, MICU2, FAM13A, RIMS1, ZNF714, NPAS3, MSH3, SPTAN1, CHRM3, PRKD1, PBRM1, UNC5C, UBXN2B, ZBTB11, CACYBP, HNRNPF, MRPL18, IARS1, STK33, P4HA2, APCDD1, BSCL2, MORC4, CDKL5, EFCAB7, LRATD1, SEC31B, RPS6KA3, PDE9A, IRF2, KAT6B, ATP8B1, RGS12, ARPP21, CTNNA3, EIF4A1, MIB1, KLRD1, ZSWIM5, PRRT1, FBXL2, ATP8A2, LRRC3B, SCYL2, MAMLD1, GNG7, PRKCB, ATP2C2, RSRC2, SQSTM1, ARMCX5-GPRASP2, STAT2, RIMS2, SH3RF3, FBN1, TNFSF13B, EDRF1, N4BP2L2, DHDH, EEF1G, HGSNAT, AGBL4, ADCY8, NCALD, CYFIP2, LNX1, PIBF1, RFX4, PTGES3, ENTREP2, GABRB1, ZC3HAV1, DNAH11, KSR2, USPL1, TMEM132D, CDK8, GPHRA, TNKS, ANKFN1, CACNA1C, NACA, JDP2, DIS3L2, CCDC88A, VPS35L, GPR37L1, GRAMD1B, SPG7, GFPT2, TGFBR1, URI1, ELMOD1, MFSD2A, LRRC4C, EIF2B5, MROH9, NTN4, PSMD12, TENT2, ARHGEF28, CHDH, RNF38, CAB39, ANKRD36, MYO16, TASOR2, ANKUB1, NOL4, RPS2, CIRBP, SHISA6, CLIC4, AFG1L, ZC3H15, CXADR, SLC38A1, MAP3K1, TARBP1, TET1, MXD1, BEX3, SLC25A12, BEND4, RGS7, EPS15L1, NKTR, TMEM178B, NAV2, PTAR1, KIF1A, GPSM2, JAZF1, KANSL1L, MBNL2, SMAD1, NOP56, DYNC2H1, TTC17, ZC4H2, ZNF326, NR6A1, PTPN13, USP54, PGAP1, QTMAN, FAM222B, TAFA1, TIMP3, DUSP16, RGS2, TRIM26, SLC3A2, HSP90AA1, NUP42, UBAC2, NUFIP2, DOK6, ZNF423, LHFPL6, TSEN15, PDS5A, PIP5K1B, GRIK1, SUGT1, DNAH9, PIWIL2, PDIA6, RPL28, MARCHF1, PDXK, SNX29, CLU, PKD2, TOX, RNF10, SYN2, ZFP90, GABRB3, ABI1, PTMS, PRR12, MBOAT7, MPDZ, HIP1, ASXL3, RECK, DAB2IP, FCHSD2, NCOA2, SRPK2, KCTD16, STX16, RABGAP1L, RNF111, METTL21A, CHIC2, ANKS1B, PLLP, XPR1, SOD1, HELZ, RAP1GAP, ANO10, XKR4, MEGF10, IGF2BP2, CACHD1, HNRNPA2B1, ZSWIM6, PRNP, BRAF, ZNF83, DNAJB4, ADCY2, CYLD, SETBP1, TMEM132C, C2orf80, AP4B1, YBX1, CNTLN, ARHGEF26, P4HA1, PI4K2B, CSPG5, LRRN1, RPS19, FAM169A, RBFOX1, AK5, FAT3, CBFA2T2, YWHAQ, ALOXE3, ICA1, CAMK4, PCNX2, ITGA8, L3MBTL4, MKNK2, APP, CAST, OTUD7A, WHRN, MCU, TOX3, AGFG1, ZZZ3, ROBO2, AOPEP, SNCAIP, MTMR7, CNTNAP4, AKAP19, CREB3L1, DDX17, HSPA8, GFM2, PAIP2, COL16A1, LRBA, NLGN4X, MOSMO, SBF2, SPATA6, BCL2L14, HERC1, NME9, TCF7L2, SERF2, COL4A3, DENND1B, CMSS1, RAPGEF6, ZNF608, EEFSEC, PELI2, EPB41L4A, CNTNAP5, CAMTA1, TCEAL9, RAPGEF4, RIPK2, TRPC1, ATPSCKMT, GPCPD1, PLOD1, GRIA1, SUMF1, UBE2F, FAM199X, KIAA0408, SLC49A4, RALYL, PTGDS, DOCK9, DNAJA4, ARK2C, USP45, BNIP3L, SRP14, DNM1L, INVS, TLE4, KCND2, VWC2, CRPPA, BTBD9, DENND11, VPS8, WDR7, CAP2, KCNN2, XYLT1, TMEM232, SGK3, CRADD, PHF14, KLHDC10, RPS6KA2, DDAH1

Column: pnas.2300052120.sd11.xlsx-Oligo-GeneId
Caption: Dataset S11 (XLSX)  Click here for additional data file
Genes (76): RGCC, ERBIN, TVP23C, DPYSL5, ASPA, ZFYVE16, CERCAM, PALM2AKAP2, CAPN3, CIRBP, ZNF652, CNTNAP4, SVEP1, APLP1, TPTEP2-CSNK1E, RTN4, GRID2, SGK1, SPATA22, FMNL2, BCL2, AZGP1, AOPEP, LUC7L2, SLC25A48, IKZF2, TACC1, LPAR1, FKBP5, MRTFA, ABCA6, RABGEF1, ADAMTS18, UGT8, FRMD4A, SGCD, BBS2, ITGB8, FIGN, RASSF4, PI16, KLF9, PLPPR1, PLAAT3, TMEFF1, DPYD, PDE1A, NTM, KIRREL3, SEPTIN4, CPEB1, NCAM2, SEPTIN7, PLCG2, POLR2F, DIPK1A, TMEM132C, SELENOP, SEM1, CCNH, RFFL, MT3, GRAMD2B, GRIN2A, PIP4K2A, TMT1A, EFHD1, ATXN1, SPOCK1, CLDN11, GRIA3, DBNDD2, NDRG1, TESK2, KCNMB4, ZBTB16

Column: pnas.2300052120.sd11.xlsx-OPC-GeneId
Caption: Dataset S11 (XLSX)  Click here for additional data file
Genes (33): FKBP5, GRM7, CERT1, TAFA1, ATRNL1, SLAIN1, LRRC7, TAFA5, HLA-C, ATP1A2, PRICKLE1, CNTN3, PARD3, SAMHD1, KCNAB1, PLCG2, KAT2B, DOP1A, PDK4, ACAP3, SGCZ, ASB3, B2M, PDE10A, PHYHIPL, MT1M, LIFR, PTPRD, DGKG, AOPEP, RELCH, NCOA1, KLRC2

Column: pnas.2300052120.sd11.xlsx-Microglia-GeneId
Caption: Dataset S11 (XLSX)  Click here for additional data file
Genes (73): LRMDA, PCNX2, LST1, NLRP1, TPTEP2-CSNK1E, WASHC4, MED12L, KCNMB1, SEPTIN7, TANC1, TBC1D14, GLDN, DPYD, TSC22D3, PWWP3A, NSD3, RAB33B, ZNF506, SCIN, ITGAX, STEAP1B, FHIT, LPAR1, COP1, TENT2, LRRK2, TBC1D8, MAP3K8, P2RY12, P2RY13, CTNND1, APEX1, PRKN, KIF26B, TUT4, CD163, TMEM163, RESF1, ITM2B, SLC71A1, ARGLU1, ARHGAP26, ARMH3, CX3CR1, SLC11A1, HLA-DRB5, RUNX1, FKBP5, PRDM11, CELF2, BCO2, ACSL1, MICOS10, SLA, GPCPD1, NIBAN1, CEBPD, FYB1, RGS1, SOCS6, GPR34, SLC1A3, OGA, BHLHE41, ZBTB16, LRRC8C, TPRG1, TLR2, SSH2, GRK3, KCNMA1, JAZF1, CD74
